Paper: PMC6819388
Source: Rummagene, which extracts columns of genes from supplementary tables. Genes are given as human symbols even where the study used another organism, and not in the table's order.

Column: 12947_2019_171_MOESM2_ESM.docx-0-Table_S1_Summary_of_82_genes_associated_with_hypertrophic_cardiomyopathy_1
Caption: database was performed for targeted gene selection for the comprehensive HCM-specific panel. It included 8**2**  Additional file 2. Table S1. Summary of 82 genes associated with hypertrophic cardiomyopathy; Table S2. Likely pathogenic or Pathogenic variants in the 33 sarcomere associated genes classified according to the 2015 American College of Medical Genetics guidelines; Table S3. Likely pathogenic or Pathogenic variants in the 6 non-sarcomere genes and the 44 mitochondria-related nuclear genes
Genes (80): AARS2 ACAD9 ACADVL ACTC1 ACTN2 AGK ANKRD1 BAG3 CASQ2 CAV3 COA5 COA6 COQ2 COQ4 COQ9 COX10 COX14 COX15 COX6B1 CPT2 CRYAB CSRP3 ECHS1 ELAC2 FHL1 FOXRED1 GAA GTPBP3 HADHB JPH2 LAMP2 LDB3 LRPPRC MRPL3 MRPL44 MRPS22 MTO1 MYBPC3 MYH6 MYH7 MYL2 MYL3 MYLK2 MYO6 MYOM1 MYOZ2 MYPN NDUFA10 NDUFA11 NDUFA2 NDUFAF1 NDUFS2 NDUFS4 NDUFS8 NDUFV2 NEXN OBSCN PLN PRKAG2 PTPN11 RYR2 SCO2 SDHD SLC22A5 SLC25A20 SLC25A3 SLC25A4 SURF1 TCAP TNNC1 TNNC2 TNNI3 TNNT2 TPM1 TRMT5 TSFM TTN TTR VCL YARS2

Column: 12947_2019_171_MOESM2_ESM.docx-1-Gene
Genes (7): JPH2 MYBPC3 MYH6 MYH7 MYL3 TNNC1 TNNI3

Column: 12947_2019_171_MOESM2_ESM.docx-2-GENE
Genes (8): AARS2 ACAD9 ACADVL AGK GAA GTPBP3 LRPPRC PCCB
